Paper: PMC6435711
Gene lists read by software from the paper's tables and supplementary files (Rummagene). Names were converted to human gene symbols, whatever the organism studied; row order is not kept.

Column: 41598_2019_Article_41379.nxml--Differentially_expressed_genes
Caption: (Fig. 5D). Cells were confirmed to be overexpressing LXN via RT-PCR (average increase of 4**1**)  TCGA data demonstrating the proportion of genes found to be indirectly regulated by LXN overexpression in prostate epithelial that also show concurrent genetic alterations with LXN in human cancer31,32LAMP3PLSCR1PARP14ZPLD1LINC02085DDX60LDDX60SNORD7243348PHGDHFAM129ABST2HIST2H4BHIST2H4ASTAT1MAGE4DSNORA11DSNORA11ESULT1E1MAGED4BRSAD2HERC5TAPBPLGPNMBGP1BBKMOASNSLBHMX1IFIH1CYP1A1TNRSF10DMIR421RRBP1SNORD114-6IFI44LOASLGBP4COL26A1PIP5K1BMX2BIRC3H1F10IFI44IRF1ATF3MIR503EPSTI1SLC6A9PARP6OAS3OAS2MIR548F4TAGLNKIF20AOAS1CHAC1RCAN3CCL5SNORA44SNORA61SNORA16ASNHG12RNA5S2RNA5S3RNA5S1RNA5S4RNA5S5RNA5S11RNA5S12RNA5S13RNA5S14RNA5S15RNA5S16RNA5S6RNA5S7RNA5S8RNA5S10RNA5S17RNU6-1176PRNU6-1291PRNU61098PMIR7976MT-TD
Genes (47): LBH PIP5K1B GPNMB DDX60L CCL5 SULT1E1 COL26A1 GP1BB OAS3 ATF3 BST2 ASNS PARP6 MAGED4B EPSTI1 NIBAN1 PLSCR1 PHGDH PARP14 DDX60 SLC6A9 RRBP1 OAS2 OAS1 MX2 TAPBPL H4C15 H4C14 IFI44L BIRC3 TAGLN STAT1 GBP4 CHAC1 RSAD2 IFIH1 OASL IRF1 KMO RCAN3 ZPLD1 HERC5 MX1 LAMP3 IFI44 CYP1A1 KIF20A
